Paper: PMC10812498
Source: Rummagene, which extracts columns of genes from supplementary tables. Genes are given as human symbols even where the study used another organism, and not in the table's order.

Column: animals-14-00268.nxml-Table_1-Gene
Genes (6): ADCY2 DUSP11 GAPDH ITGA11 MINAR1 TNFSF10

Column: animals-14-00268.nxml-Table_3-Gene_Name
Genes (12): ACOT8 ADCY2 CH25H FGF7 ITGA11 LGR5 LPAR1 LTBP1 PNPLA3 SCD THSD4 WNT11
